Source: Rummagene, which extracts columns of genes from supplementary tables. Genes are given as human symbols even where the study used another organism, and not in the table's order.

Genes (250): ASL HAX1 DGKA MGMT GSTM4 SLC25A20 KCNE2 SP110 GSN PEX11B KCNK15 CYTH2 DDB2 PIF1 PEX14 NPR2 CDK5RAP2 CRYAB SERPINE1 COQ5 ITGB7 PINK1 MYL6B DES EPS8L2 HSD3B7 MBP UBE2L6 PTPA WNT5B ATOX1 CPT2 INMT CDA UROS DGUOK MYD88 GSTK1 SORBS3 CDC25B LOXL1 PGLS CAPN5 CHPF VPS37D NTHL1 POLL RAC2 TRIM21 SYNPO CNTROB TXNIP PTCH1 CNN2 COPZ2 ABCB9 NOL3 PICK1 LY6E CD81 LMNA SLC27A5 MSH5 PDE6B TXNRD2 MVP CYP26B1 SOAT2 EPB42 ADA PEX11G SPHK2 PML CROT DPYSL2 DKK1 UBA7 XPC PDK2 CAMK2B TAF10 ADGRG1 PEX6 RAD52 ABCB6 TMT1B ACP5 NUMA1 PBX2 CMKLR1 MINDY1 HEXIM1 PPOX ID1 DHX58 NQO1 MX2 ELMOD3 DCAF11 ITGA3 NDUFS2 JUN KCND1 ACP2 FZD2 PDHB NDUFS7 PDGFRB NDUFA3 PYGB MAP2K5 DDAH2 B4GALT7 IRF9 DAPK2 PPP2R5B FIS1 MPI FTCD ZNF365 CRIP2 BCAR3 TST ALDH3B1 ALG1 ECH1 CASP1 TMEM8B KIF22 CMBL S100A10 SLC27A1 EPOR CCN2 HSPB1 F2R ITGA5 NLRC5 COX15 EEIG1 PLXNB2 KRT8 TAX1BP3 SMAD3 THNSL2 ITGB5 POLD4 RRAS GMPR2 ACOX2 KRT19 AAAS GAS1 ERBB2 VEGFB TK2 FSCN1 MYL11 BCAR1 H2AJ MEF2D ABCB8 SPEG LFNG CDKN2B POLR2I NDUFV1 SERTAD1 SDC3 GMPPA ISCU COMP MSRB2 KLF4 H1-0 IFIT3 TP53 SLC6A6 CCDC106 ATG4A PDGFC CCNG2 TRIM5 FDXR FES EMP3 GPX1 MXD4 FAH CLDN4 DBP BLCAP TNFRSF12A ACVRL1 KDM4B ACOT8 LDB1 IDH3G SLC29A3 ERMAP GMPR HMGCL ANXA9 SH3BP5 CTF1 ATOH8 HTRA1 CRABP2 VPS28 CHPF2 MTHFR ERCC2 SERTAD3 GSS TENT5C CSF2RA DDIT3 ITPA PTGIS VWA5A DAB2 FRAT1 TGFBR2 PXN FTL PIAS3 KIF3C SURF1 JUP NDUFS8 BCKDHA CITED2 UROD AK1 COL1A1 TSPAN5 MPG EPHB3 SLC67A1 BATF2 NUPR1 MADD TIMP3 CDKN2D CDC42EP4 RHOD BIN1 KRT18 GSTT2 STAT2
Column: mbo002183813st5.xlsx-Table_S5A-Unnamed_1

Genes (110): MCM2 BCL2L10 TRIB2 NTF3 PDGFRB ALDH7A1 PDK2 RAC2 HOXC10 LCAT DAPK2 PIDD1 HSD11B2 CRIP2 CRMP1 MYL6B KLF4 CTF1 MALL HMGA1 KIT FLNC RARA LXN EPHB3 FZD7 KRT19 F2R SHROOM2 NOL3 COMP COL1A1 TXNIP DBP LDB1 GAL PC CCN5 ATOH8 RNASEH2A ADGRG1 FZD1 CAPN5 CCDC106 JAG2 GAS1 PKP3 MST1 FXYD1 DKK1 PBX2 CLDN4 SMAD3 ASB13 STC2 KCNN4 ISCU TIMP3 CDA SPEG IGFBP1 PTGIS BCAR3 ACP2 CBX8 F2RL1 LFNG SMAD6 SHOX2 SDC3 RHOD SH3BP5 ABHD6 CDC6 ITGA3 TENT5C ERBB3 THRB PDGFA CAMK2B DEF6 RTN4RL1 CSAD E2F2 PTP4A3 FZD2 BAIAP2 ID1 PDE6B SLC29A1 CCN2 KCNE2 ACOX2 HEXIM1 INHBB GINS2 TRAIP EFNA5 CRLF1 VWA5A PPARG XPC XDH CITED2 CDKN1C CCND1 MSH5 THNSL2 DDIT3 PPP1R3C
Column: mbo002183813st5.xlsx-Table_S5B-Unnamed_1

Paper: PMC5885026 (part 3 of 3)
